Paper: PMC12535577
Gene lists read by software from the paper's tables and supplementary files (Rummagene). Names were converted to human gene symbols, whatever the organism studied; row order is not kept.

Column: 432_2025_6352_MOESM1_ESM.docx-2-Antibody
Genes (6): ARNT2 FASN JAK2 SREBF1 STAT3 STRA6
